Paper: PMC11195603 (part 2 of 5)
Gene lists read by software from the paper's tables and supplementary files (Rummagene). Names were converted to human gene symbols, whatever the organism studied; row order is not kept.

Column: jamapsychiatry-e241429-s002.xlsx-eT9_DT_Instruments-Unnamed_16
Genes (1897): AACS AAK1 AAMDC AARS1 AARS2 ABAT ABCA5 ABCA8 ABCB8 ABCB9 ABCC8 ABCD3 ABCF3 ABCG2 ABHD10 ABHD11 ABHD12 ABHD6 ABLIM1 ABLIM3 ACAA1 ACAA2 ACADM ACADS ACADSB ACADVL ACAN ACAP2 ACAT2 ACE ACOT1 ACOT11 ACOT13 ACOT2 ACOT4 ACOT7 ACOT8 ACOX2 ACOX3 ACP1 ACP6 ACSF2 ACSF3 ACSL1 ACSL6 ACSS1 ACSS3 ACTN1 ACTN2 ACTR1B ACTR3B ACY3 ACYP1 ADA ADAM10 ADAR ADCK1 ADCY3 ADCY9 ADD1 ADD2 ADD3 ADH5 ADHFE1 ADI1 ADIRF ADK ADO ADPGK ADPRHL1 ADSL ADSS1 ADSS2 AFDN AGL AGPAT3 AGPAT4 AGRN AGT AHNAK2 AHSA1 AHSG AIF1L AIFM3 AK3 AK4 AK5 AKAP10 AKAP12 AKAP19 AKR1A1 AKR1B1 AKR1C1 AKR1C3 AKR7A2 AKR7A3 AKT3 ALCAM ALDH16A1 ALDH18A1 ALDH1A3 ALDH1B1 ALDH2 ALDH3A2 ALDH4A1 ALDH5A1 ALDH6A1 ALDH7A1 ALDH9A1 ALG1 ALG11 ALG2 ALKBH4 ALKBH7 ALPL AMACR AMPD2 AMPD3 AMPH AMZ2 ANKMY2 ANKRD16 ANKRD29 ANKRD45 ANO5 ANO6 ANXA11 ANXA2 ANXA3 ANXA4 ANXA5 ANXA6 AP1G1 AP2A2 AP3D1 AP4E1 AP5M1 APIP APMAP APOL2 APPL1 APPL2 APRT ARB2A ARFGEF2 ARHGAP1 ARHGAP12 ARHGAP21 ARHGAP25 ARHGAP39 ARHGAP44 ARHGEF12 ARHGEF25 ARHGEF37 ARL2 ARL3 ARL6 ARL6IP5 ARMC10 ARPIN ARSA ARSB ART3 ARVCF AS3MT ASAH1 ASAP1 ASAP2 ASAP3 ASL ASNS ASPA ASPH ASPHD1 ASRGL1 ASS1 ATAD1 ATE1 ATG4B ATG7 ATIC ATL3 ATOX1 ATP13A1 ATP13A2 ATP1B3 ATP23 ATP5PO ATP8A1 ATP8A2 ATXN3 AUH AVEN AVL9 B3GAT3 B3GLCT B4GAT1 BAALC BAG3 BAG5 BAIAP3 BBOX1 BBS9 BCAN BCAS1 BCAT1 BCL2L13 BCR BCS1L BDH1 BDH2 BHMT BID BIN1 BKGD BLMH BLOC1S2 BLTP1 BLTP3A BLVRA BNIP1 BNIP3 BOLA1 BORCS5 BORCS7 BPHL BPNT1 BRSK1 BTN2A1 BTN2A2 BTN3A3 C11orf96 C15orf40 C19orf53 C1QBP C2CD2 C2CD2L C2orf69 C2orf72 C2orf76 C3orf18 CA4 CA8 CAB39L CACNA2D1 CACNA2D2 CACNA2D3 CACNB3 CADPS CADPS2 CALCOCO1 CALU CAMK1G CAMKK1 CAMKK2 CAMLG CAND1 CAND2 CANX CAP2 CAPG CAPN2 CAPN5 CARHSP1 CARM1 CARMIL1 CARS2 CASP1 CASP9 CAST CAT CBR1 CBR3 CBR4 CBS CCDC124 CCDC127 CCDC25 CCDC32 CCDC6 CCDC85A CCDC88A CCDC90B CCDC91 CCDC92 CCDC93 CCP110 CCS CCT6B CCZ1B CD109 CD14 CD151 CD200 CD274 CD2AP CD38 CD55 CD82 CDA CDC37L1 CDC42BPA CDC42BPB CDH13 CDH6 CDH9 CDK18 CDS2 CENPV CEP41 CERS1 CERS4 CES1 CFH CFHR1 CFL1 CFL2 CHCHD2 CHCHD6 CHD1L CHGB CHL1 CHMP1A CHMP3 CHMP4A CHMP7 CHN1 CHORDC1 CISD1 CISD2 CLASP1 CLASP2 CLCC1 CLCN3 CLGN CLIP2 CLYBL CMBL CMC2 CMPK1 CNDP1 CNDP2 CNN2 CNN3 CNNM1 CNNM2 CNOT12 CNPY2 CNPY4 CNRIP1 CNTN2 CNTN5 COA1 COA6 COA7 COG7 COL18A1 COLGALT2 COMT COMTD1 COPS7B COQ3 COQ5 COQ6 COQ7 COQ9 CORO1C CORO2A CORO7 COTL1 COX11 COX15 COX20 CPE CPLX1 CPM CPNE1 CPNE2 CPNE3 CPNE4 CPNE7 CPNE8 CPOX CPS1 CPT1A CPT1C CPT2 CPVL CRABP1 CRACDL CRAT CRELD2 CRK CRLF3 CRPPA CRTAC1 CRYAB CRYL1 CRYM CRYZ CSDC2 CSE1L CSRP2 CSTB CTBS CTNNAL1 CTNND1 CTPS1 CTSB CTSC CTSH CTSZ CUL9 CWC27 CWF19L1 CXADR CYB561 CYB5R1 CYB5R3 CYBC1 CYBRD1 CYP4F11 CYP4X1 CYP7B1 CYSTM1 CZIB D2HGDH DAAM1 DAGLB DARS2 DBN1 DBNL DBT DCAF6 DCAKD DCC DCK DCPH1 DCPS DCUN1D2 DCXR DDAH1 DDAH2 DDHD1 DDI2 DDT DDTL DDX18 DDX5 DECR1 DECR2 DENND4C DEPDC5 DEPTOR DGKA DGKB DGKE DGKG DGKQ DGLUCY DGUOK DHODH DHRS1 DHRS4 DHRS4L2 DHRS7 DHRS7B DHTKD1 DHX36 DIABLO DIAPH1 DIP2A DIP2B DIS3L2 DISP2 DLD DLG1 DLGAP2 DMAC2L DNAJA4 DNAJB1 DNAJB4 DNAJC11 DNAJC13 DNAJC30 DNAJC8 DNAL1 DNM1 DNM3 DNPH1 DOC2A DOCK4 DOCK5 DOCK7 DOCK9 DPCD DPH1 DPP10 DPP3 DPP6 DPP7 DPY19L1 DPYSL4 DPYSL5 DTYMK DUSP23 DUSP3 DUT DYSF EARS2 ECH1 ECHDC1 ECHS1 ECI1 ECI2 ECM1 EEF1AKMT1 EEF1E1 EEFSEC EFEMP1 EFHD2 EFL1 EFNA3 EFNB3 EFR3A EGFR EHD1 EHD3 EHD4 EIF2A EIF2AK4 EIF2B3 EIF6 ELAC2 ELAPOR1 ELMOD1 ELP1 ELP2 ELP3 EMB EMC1 EMILIN2 EML1 EML2 EML4 ENDOD1 ENDOG ENOPH1 ENPP4 ENPP6 ENTPD2 ENTPD3 EOGT EPB41 EPB41L2 EPDR1 EPHB2 EPHX1 EPHX2 EPM2A EPRS1 EPS8L2 ERAP1 ERAP2 ERC1 ERC2 ERGIC1 ERICH3 ERICH5 ERLEC1 ERLIN1 ERO1A ESD ESYT2 ETFA ETFB ETFDH ETHE1 ETNPPL EVI5L EXOC6 EXOC6B EXOG F13A1 F3 FAAH FABP1 FABP3 FABP6 FAH FAHD1 FAHD2B FAIM FAIM2 FAM107B FAM114A2 FAM120B FAM131B FAM162B FAM171A1 FAM177A1 FAM185A FAM221A FAM234A FAM91A1 FARP1 FARP2 FARS2 FARSB FAS FASTKD4 FASTKD5 FBLL1 FBLN7 FBP1 FBXL18 FBXO2 FBXO6 FDPS FDX2 FDXR FECH FER FGD4 FGF1 FGGY FHIP2B FKBP1A FKBP5 FLCN FLNB FLNC FLOT2 FMNL2 FN3K FN3KRP FNBP1 FNDC3A FOCAD FOLH1 FOXRED1 FPGT FRRS1L FSCN1 FSD1 FSD1L FTO FTSJ3 FUCA2 FXN GAA GABRB1 GAK GALC GALK1 GALK2 GALM GALT GAMT GANAB GARS1 GART GAS7 GATD3 GBA2 GC GCA GCAT GCC2 GCDH GCSH GDA GDAP1 GDE1 GDI2 GDPD1 GDPGP1 GFER GFM1 GFM2 GFPT1 GFRA1 GFUS GGA3 GGCT GGH GGPS1 GGT5 GIMAP4 GIPC1 GIT2 GLB1 GLIPR2 GLO1 GLOD4 GLRX GLRX3 GLRX5 GLS GLS2 GLTP GLUD1 GM2A GMFB GMPPB GMPR GNA12 GNA13 GNAQ GNAZ GNB1L GNG12 GNG8 GNPAT GNPDA1 GOLGA3 GOPC GOT2 GPC5 GPD1L GPN2 GPNMB GPRIN3 GPSM1 GPT GPX1 GPX4 GRAMD2B GRHPR GRID1 GRK5 GSDME GSKIP GSN GSPT1 GSS GSTM1 GSTM2 GSTM3 GSTM4 GSTM5 GSTO1 GSTP1 GSTT2 GSTT2B GSTZ1 GTPBP10 GUF1 GUK1 GYG1 GYS1 H1-0 H1-2 H1-3 H6PD HAAO HACD2 HACL1 HACL2 HADH HAGH HARS1 HARS2 HBG1 HBG2 HBS1L HCLS1 HDDC2 HDDC3 HDGF HDHD2 HDHD3 HDHD5 HEBP1 HEBP2 HEMK2 HEXA HEXB HGH1 HHATL HIBADH HIBCH HID1 HIF1AN HINT1 HINT2 HINT3 HIP1R HLA-B HLA-DRB1 HLA-G HLCS HMBS HMGCL HMGCLL1 HMGN1 HNMT HOGA1 HOMER1 HOMER2 HOOK1 HP HPCA HPCAL4 HRAS HRG HSCB HSD17B11 HSD17B12 HSD17B4 HSDL2 HSP90B1 HSPA12A HSPA1L HSPA4L HSPG2 HTATIP2 HTT HYI IAH1 IARS2 IBA57 ICA1 ICA1L ICAM1 IDH1 IDH2 IDH3A IDNK IDUA IFI30 IFIT2 IFIT5 IFT27 IGF2R IGFBP7 IGLON5 IGSF21 IMMT IMPA1 INA INPP4A INPP5A INPP5E IQCB1 IQGAP1 IQSEC1 IQSEC3 IRAG1 ISCA2 ISCU ISLR2 ISOC1 ISOC2 IST1 ISYNA1 ITGA2 ITGA6 ITGAM ITGB2 ITM2C ITPA ITPR1 IVD JAKMIP1 JAM2 JMJD7 JPH1 KALRN KANK2 KANK3 KARS1 KATNAL1 KBTBD3 KCNJ9 KCNN3 KCNQ2 KCTD21 KCTD8 KHK KIAA0513 KIAA1549 KIF21B KIF3A KIFBP KYAT1 KYAT3 L2HGDH L3HYPDH LACTB LACTB2 LAMA1 LANCL1 LANCL2 LARS1 LARS2 LBP LCLAT1 LCMT1 LDAH LDHA LDHD LEMD2 LETMD1 LGALS1 LGALS3 LGALS8 LHPP LIAS LIG3 LIME1 LIMK1 LIMS1 LIN7B LIPA LLGL1 LMAN1 LMBRD1 LMBRD2 LMCD1 LMNB1 LMO7 LMOD1 LNPEP LNPK LONP1 LPCAT1 LPCAT2 LPIN1 LRIG1 LRP1B LRP4 LRPAP1 LRPPRC LRRC20 LRRC40 LRRC57 LRRC8A LRRC8C LRRFIP1 LSM6 LSP1 LSS LUZP1 LXN LY6H LYN LYPLAL1 LYRM2 LYRM4 LYRM9 LYSMD1 LYSMD2 LYZ LZTFL1 MACF1 MACROD2 MACROH2A2 MADD MAN2B2 MAN2C1 MANF MAP1S MAP2K1 MAP2K2 MAP4 MAPK10 MAPK3 MAPRE1 MBLAC1 MBLAC2 MCC MCCC1 MCEE MCF2L MCTP1 MCUR1 MDH2 MDP1 ME1 ME2 ME3 MEAK7 MECR MEGF9 MELTF MERTK MESD MFF MFSD11 MFSD6 MGARP MGLL MGMT MGST1 MGST2 MIA2 MIA3 MICAL1 MICAL3 MICU1 MIF MIMS2 MIPEP MISO1 MIX23 MKRN1 MKRN2 MLC1 MLEC MLF1 MLIP MLYCD MMAA MMAB MMS19 MMUT MNDA MOBP MOCS1 MOCS2 MOGS MOXD1 MPI MPP3 MPP7 MPRIP MPZ MPZL1 MRAS MRE11 MRGPRF MRI1 MRM3 MRPL1 MRPL10 MRPL54 MRPL9 MRPS27 MRPS31 MRS2 MSMO1 MSRA MSTO1 MTAP MTARC1 MTARC2 MTCL3 MTERF4 MTHFD1 MTHFR MTMR6 MTPAP MTRF1L MTRR MTSS2 MTX3 MVD MVK MX1 MXRA7 MYDGF MYH10 MYH14 MYH9 MYO1B MYO1D MYO5A MYO6 MYOF MYOM2 MYORG NAA80 NAAA NADK2 NAGA NAGK NANS NAP1L4 NAPA NAPB NAPRT NARS2 NASP NAXD NAXE NCAM1 NCAN NCEH1 NCK1 NCOA7 NDRG1 NDRG4 NDUFA6 NDUFAF1 NDUFAF2 NDUFAF5 NDUFAF7 NDUFB9 NDUFV3 NECAB1 NECAB2 NEK1 NEK4 NENF NEU3 NFU1 NFXL1 NGEF NHERF2 NHLRC2 NID2 NIF3L1 NINJ2 NIPSNAP1 NIPSNAP2 NIPSNAP3A NIPSNAP3B NIT1 NIT2 NKIRAS1 NLN NLRX1 NME1 NME1-NME2 NME7 NMNAT3 NMRAL1 NMRK1 NMT1 NNT NOLC1 NOP56 NOP9 NOPCHAP1 NPEPPS NPM2 NQO1 NQO2 NRCAM NRDC NRIP2 NSF NSUN2 NSUN4 NT5C1A NT5C2 NT5C3A NT5C3B NT5DC2 NT5DC3 NT5E NTM NTPCR NUAK1 NUB1 NUBP2 NUBPL NUDC NUDCD1 NUDCD2 NUDCD3 NUDT12 NUDT14 NUDT16 NUDT19 NUDT2 NUDT3 NUDT5 NUDT6 NUMA1 NUMB NUP210 NUP93 NXN OAS1 ODR4 OGFOD2 OGFR OLA1 OMG OPA1 OPA3 OPALIN OPLAH OSBP2 OSBPL11 OSBPL2 OSBPL8 OSCP1 OSGEP OTUD7A OXNAD1 OXR1 OXSR1 P2RX7 P4HB PACS1 PACSIN2 PACSIN3 PAG1 PAICS PAK1 PALD1 PALS2 PANK2 PANK4 PANX1 PAPLN PARL PAWR PBLD PBXIP1 PC PCBD1 PCK2 PCM1 PCMT1 PCNT PCP4 PCP4L1 PCYOX1 PCYOX1L PCYT1A PDCD6IP PDE1A PDE1B PDE1C PDE2A PDE4B PDE4C PDF PDHB PDHX PDIA3 PDIA4 PDK1 PDK2 PDLIM2 PDLIM3 PDLIM4 PDLIM5 PDXK PEAK1 PEBP1 PEF1 PELO PEPD PEX5L PEX6 PFAS PFKL PFKM PFKP PGAM2 PGD PGGT1B PGM1 PGM2 PGM2L1 PGM3 PGP PGS1 PHGDH PHLDA3 PHLDB1 PHYHD1 PHYHIP PI16 PICK1 PIGBOS1 PIK3CD PIP4K2A PIP4K2C PIP5KL1 PISD PITPNB PITPNC1 PITRM1 PLA2G4C PLCB1 PLCB3 PLCD1 PLCD3 PLCG1 PLCH2 PLCL1 PLCXD3 PLD1 PLD2 PLEC PLEKHA1 PLEKHA2 PLEKHA5 PLEKHA6 PLEKHB1 PLEKHM2 PLGRKT PLIN3 PLIN4 PLPP3 PLPP6 PLS1 PLSCR1 PLSCR4 PLXNA1 PLXNA2 PLXND1 PMM2 PMPCB PMVK PNKD PNMA2 PNMA8B PNP PNPLA7 PNPO PNPT1 POGLUT1 POGLUT3 POMGNT2 PON1 PON2 PON3 POR PPA1 PPA2 PPAT PPFIA2 PPFIA4 PPFIBP1 PPID PPIE PPIF PPIH PPIL1 PPIL3 PPIP5K2 PPM1F PPM1K PPOX PPP1R12C PPP1R14C PPP1R16A PPP2R2A PPP2R5A PPP2R5B PPP2R5C PPP3CC PPTC7 PRDX1 PRDX3 PRDX5 PREP PREX1 PRKAR2A PRKAR2B PRKCA PRKCB PRKCD PRKG1 PRKN PRORP PRTFDC1 PRXL2B PSAT1 PSEN1 PSMB4 PSMB9 PSMD5 PSMD9 PSMF1 PSMG1 PSPH PTER PTGFRN PTGR1 PTGR2 PTGR3 PTK2B PTMS PTPA PTPN1 PTPRN2 PVR PXK PYCR3 PYGB PYGM QDPR QNG1 QPCT QPRT QRSL1 QTMAN RAB15 RAB18 RAB23 RAB24 RAB27B RAB29 RAB37 RAB3B RAB3C RAB3D RAB3GAP2 RAB4B RAB5A RAB5C RAB7A RAB8B RABEP1 RABGGTA RALB RALY RAP1GAP RAPGEF2 RAPH1 RARS1 RASA2 RASAL1 RASGRF1 RASGRP1 RBBP9 RBMXL1 RBP1 RBP7 RCHY1 RCN1 RCN2 RCSD1 RDH11 RDH13 RDX RECQL REEP6 RELCH RELL1 REPS1 RETREG2 RETSAT REXO2 RFK RFT1 RFTN1 RGMA RGS12 RGS14 RGS6 RHOT2 RHPN2 RIC8A RIDA RIGI RIMOC1 RIN1 RINT1 RIOX2 RIPK2 RIT2 RLBP1 RLIG1 RMC1 RMDN1 RMDN2 RMDN3 RMND1 RNASET2 RNF141 RNH1 RNPEP ROBO1 ROCK2 RPA1 RPA2 RPAP1 RPE RPH3A RPL13 RRAS RRAS2 RRM1 RRM2B RSU1 RTCA RTF2 RTN1 RTN4 RUFY1 RUVBL1 RWDD1 RYR2 S100A1 S100A13 S100A4 S100B SAMD4A SAMM50 SARDH SARM1 SARS1 SARS2 SART3 SAT2 SBF1 SBF2 SCAI SCAMP1 SCAMP5 SCCPDH SCFD1 SCG2 SCGN SCIN SCLY SCN4B SCP2 SCRG1 SCRIB SCRN1 SCRN2 SCRN3 SDC4 SDHA SDHAF4 SDR39U1 SEC14L2 SEC14L3 SEC23A SEC23B SEC23IP SEC24C SELENBP1 SEMA4D SENP8 SEPTIN3 SEPTIN4 SEPTIN9 SERAC1 SERGEF SERPINB1 SERPINB8 SERPINB9 SERPINF1 SESTD1 SFXN3 SFXN4 SFXN5 SGIP1 SGTB SH3BGRL2 SH3GL2 SH3PXD2B SHD SHMT1 SHPK SIDT1 SIK3 SIRAL1 SIRPA SIRT3 SIRT5 SKIC2 SLC13A5 SLC14A1 SLC15A2 SLC16A1 SLC16A7 SLC17A6 SLC1A1 SLC1A4 SLC20A2 SLC22A23 SLC24A2 SLC25A12 SLC25A13 SLC25A15 SLC25A19 SLC25A22 SLC25A24 SLC25A27 SLC25A29 SLC25A40 SLC27A2 SLC2A11 SLC2A13 SLC2A5 SLC2A8 SLC30A9 SLC33A1 SLC39A12 SLC39A6 SLC41A3 SLC44A2 SLC4A8 SLC5A6 SLC6A11 SLC6A17 SLC6A7 SLC7A11 SLC7A2 SLC7A5 SLC7A6 SLC7A8 SLK SMCR8 SMG6 SMIM12 SMIM8 SMPD3 SMYD5 SNAP47 SNAP91 SNCG SND1 SNF8 SNPH SNTB1 SNX1 SNX15 SNX19 SNX25 SNX27 SNX30 SNX32 SNX6 SOD3 SORBS1 SORBS2 SORBS3 SORCS2 SORD SPAG7 SPARCL1 SPATA20 SPR SPRYD4 SPTB SQOR SRA1 SRGAP3 SRI SRPRB SRR SRSF9 SRXN1 SSBP1 SSH1 SSH2 SSTR2 STAM2 STARD5 STAT6 STAU1 STBD1 STIM1 STING1 STK10 STK24 STK32C STK39 STMN4 STON2 STUM STX17 STX1A STX2 STX4 STX6 STX7 STXBP5 STXBP6 SUCLG1 SUCLG2 SULT1A1 SULT1A2 SULT4A1 SUMF2 SUN2 SURF1 SUSD2 SUSD5 SV2C SVIP SWAP70 SYN2 SYN3 SYNE1 SYNJ1 SYNJ2 SYNM SYNPO2 SYNPR SYT1 TAGLN3 TAMM41 TANGO2 TAPBPL TARS3 TATDN3 TAX1BP1 TAX1BP3 TBC1D1 TBC1D10A TBC1D13 TBC1D17 TBC1D4 TBC1D5 TBC1D9B TBCA TBCD TCP11L1 TDRD7 TDRKH TECPR1 TECPR2 TENM4 TERF2IP TESC TEX264 TFAM TFB1M TFG TGM2 TGOLN2 THBS4 THEM4 THEMIS THG1L THNSL1 THNSL2 THOP1 THRAP3 THSD7A THTPA THUMPD1 THUMPD3 TIMM13 TIMM21 TIMM44 TIMM50 TIMM9 TIPRL TKT TLN2 TMA16 TMA7 TMCC2 TMED5 TMED8 TMEM120A TMEM120B TMEM132E TMEM160 TMEM163 TMEM230 TMEM245 TMEM25 TMEM33 TMEM43 TMEM51 TMEM65 TMEM70 TMOD3 TMX3 TMX4 TNC TNS3 TOM1 TOM1L2 TOMM34 TOMM70 TOR1A TOR1AIP1 TOR1AIP2 TOR1B TP53I3 TPBG TPD52 TPD52L1 TPD52L2 TPI1 TPMT TPP1 TPP2 TPPP3 TPRG1L TRAF3 TRAP1 TRAPPC4 TRAPPC5 TREX1 TRIM2 TRIM25 TRIM65 TRMT61B TRNT1 TRPM3 TRPV2 TRUB1 TSEN15 TSFM TSLIG3C TSPAN15 TSPAN2 TSPAN8 TSPO TST TSTD1 TTC19 TTC38 TTC5 TTLL12 TTYH3 TUB TUBA8 TXN TXNDC17 TXNDC5 TXNL4A TXNRD1 TYK2 TYMP TYW5 UAP1L1 UBA2 UBAP2 UBASH3B UBE2O UBE3B UBE3C UBQLN4 UBXN2B UCHL3 UFL1 UGGT1 ULK3 UMPS UNC13C UNC45A UPF2 UPF3A UQCC6 UQCR10 UROS USP14 USP15 USP47 USP7 VAC14 VAMP1 VAMP5 VAPB VASN VAT1 VAT1L VCAN VIPAS39 VKORC1 VPS13A VPS13C VPS33B VPS36 VPS4A VTA1 VWA5A VWA5B2 VWA7 VWA8 WARS1 WARS2 WASHC2C WASHC4 WBP2 WDFY1 WDR17 WDR37 WDR41 WDR6 WDR81 WDSUB1 WFS1 WIPF1 WIPF3 WIPI1 WIPI2 WWOX XPNPEP1 XYLB YARS2 YEATS4 YOD1 YWHAH ZC2HC1A ZC3HAV1 ZMPSTE24 ZZEF1

Column: jamapsychiatry-e241429-s002.xlsx-eT29_LUSC_TWAS-Unnamed_1
Genes (2181): A4GNT AAMDC AASDH AASS ABAT ABCA13 ABCB9 ABCC8 ABCD2 ABHD16B ABHD4 ABLIM3 ABO ACACB ACADM ACBD3 ACCS ACOT11 ACOT4 ACP6 ACSF3 ACSL5 ACSM1 ACSM5 ACTL10 ACTMAP ACTN3 ACTR3C ACTR8 ACYP2 ADA2 ADAM28 ADAM32 ADAM33 ADAMDEC1 ADAMTS14 ADAMTS20 ADAT1 ADCK1 ADCY3 ADCY4 ADCYAP1 ADGRE2 ADGRG7 ADHFE1 ADORA2B AEBP1 AFAP1L1 AFG2B AGA AGFG2 AGPAT2 AGT AGTR1 AGTRAP AHI1 AIG1 AIM2 AIRIM AK9 AKAP11 AKAP3 AKIP1 AKIRIN1 AKR1B15 AKT3 ALDH16A1 ALDH18A1 ALDH5A1 ALDH8A1 ALDH9A1 ALDOB ALG11 ALG1L2 ALG8 ALG9 ALK ALKBH5 ALMS1 ALOX12 ALOX12B ALOX5AP AMACR AMH AMIGO1 AMZ1 ANKDD1A ANKLE1 ANKMY1 ANKRD35 ANKS6 ANLN ANO5 ANO6 ANO9 ANPEP ANTKMT ANXA2 ANXA5 ANXA8L1 AP1B1 AP2M1 AP3M2 AP3S2 AP4M1 APBA1 APIP APOBEC3A APOBEC3G APOC1 APOC2 APOC4 APOE APOL1 APOL4 AQR ARFGAP3 ARHGAP11B ARHGAP18 ARHGAP20 ARHGAP35 ARHGEF35 ARHGEF5 ARIH1 ARL14EP ARL16 ARL17B ARL3 ARMC9 ARMH3 ARSA ARSB ART5 ARV1 AS3MT ASAH2B ASAP3 ASB16 ASCC3 ASGR2 ATAD3B ATG10 ATG14 ATG4C ATIC ATP11B ATP13A2 ATP1B2 ATP23 ATP2C2 ATP5IF1 ATP5MC2 ATP6V0A2 ATP6V0D1 ATP6V0E2 ATP6V1D ATP6V1E2 ATP8A2 ATP8B3 ATP8B4 ATRAID ATRIP ATXN10 ATXN1L AURKC B3GAT1 B3GLCT B9D2 BABAM1 BACH1 BAG3 BAG5 BANF1 BATF3 BBS1 BBS10 BBS12 BBS2 BCL10 BCO2 BDH2 BEND6 BFSP2 BGLAP BHMT BHMT2 BIN1 BIRC5 BIRC7 BIVM BKGD BLOC1S2 BLTP3A BLZF1 BMP8A BMPR1A BNIP1 BOLA3 BORCS7 BPI BPIFA1 BRD9 BRI3BP BRK1 BROX BTBD7 BTNL8 BTRC C11orf21 C11orf65 C11orf87 C12orf43 C12orf60 C17orf100 C17orf107 C17orf75 C19orf33 C19orf44 C1GALT1 C1QL3 C1QTNF9B C1orf159 C1orf216 C22orf15 C2orf15 C2orf42 C4orf33 C5orf34 C5orf47 C6orf163 C6orf62 C7orf25 C8orf58 C9orf43 C9orf78 CAB39L CABCOCO1 CACNB2 CACYBP CAD CADM2 CALHM2 CALHM6 CAMK2N2 CAND2 CAPG CAPN1 CAPN9 CARD10 CARD19 CARD8 CARNMT1 CARS2 CASP3 CASP6 CASP7 CASP8 CASP9 CAT CATSPER2 CATSPERE CATSPERG CATSPERZ CAVIN3 CBLC CBLN2 CBLN3 CBR4 CC2D1B CCDC107 CCDC122 CCDC125 CCDC134 CCDC152 CCDC154 CCDC163 CCDC18 CCDC30 CCDC32 CCDC66 CCDC7 CCDC73 CCDC74B CCDC82 CCDC93 CCL24 CCN5 CCR1 CCT8 CCZ1B CD101 CD151 CD1E CD209 CD244 CD28 CD300A CD300C CD300LB CD33 CD37 CD3G CD4 CD52 CDADC1 CDC14A CDC16 CDC26 CDC42 CDC42BPG CDC7 CDH10 CDH15 CDH16 CDH23 CDK10 CDK2AP1 CDK5RAP3 CDO1 CDX1 CEACAM1 CEACAM21 CEACAM4 CEBPZ CEL CENPP CENPQ CENPU CENPV CEP104 CEP128 CEP135 CEP19 CEP192 CEP63 CEP85L CERKL CERS3 CFAP298 CFAP418 CFAP44 CFAP54 CFAP69 CFAP91 CFD CFDP1 CFHR3 CFL2 CFLAR CGREF1 CHAF1A CHCHD2 CHCHD6 CHD3 CHI3L1 CHIA CHID1 CHIT1 CHLSN CHMP1A CHMP2B CHMP4C CHP2 CHPT1 CHRNE CHRNG CHST13 CHURC1 CIAPIN1 CIB2 CILP CKAP2 CKB CKMT1A CLBA1 CLDN15 CLEC12A CLEC14A CLEC18A CLEC3B CLHC1 CLK4 CLN8 CLXN CMA1 CNGA1 CNIH4 CNKSR1 CNTF CNTFR CNTLN CNTN1 CNTROB COA1 COA6 COA8 COG4 COG6 COL15A1 COL21A1 COL6A2 COL6A5 COLEC10 COMMD5 COMMD9 COPG2 COQ5 COQ6 COQ8A COX11 COX16 COX17 COX4I2 COX5A COX5B CPA5 CPN2 CPNE1 CPO CPS1 CPSF2 CPT1B CPXM1 CPZ CRABP1 CRACR2B CRAT CRB1 CRCP CREB1 CREB3L1 CRELD1 CRIP3 CRIPTO CRISPLD2 CRLF3 CRMP1 CRYGN CRYL1 CRYZ CST1 CST2 CST4 CST5 CSTA CSTL1 CTBS CTDNEP1 CTH CTNS CTSF CTSO CTSS CTSW CTU2 CWF19L1 CYB5A CYB5R3 CYP20A1 CYP2D6 CYP3A5 CYP4B1 CYP4F11 CYP4F12 CYP4V2 CYSTM1 CZIB D2HGDH DAP DARS1 DCAF13 DCAF4 DCAKD DCBLD1 DCLK3 DCPS DCSTAMP DCTD DCTN5 DDB2 DDO DDX1 DDX11 DDX25 DDX51 DDX55 DDX59 DDX60L DECR2 DELE1 DEMA1 DEPP1 DEPTOR DEUP1 DGCR6 DHFR DHODH DHRS1 DHRS7 DHX15 DIMT1 DIS3L DIS3L2 DISP2 DKKL1 DMAC2L DMP1 DNAAF19 DNLZ DNPH1 DNTTIP1 DNTTIP2 DOCK5 DOCK8 DOP1A DPH3 DPM2 DPP7 DPP8 DPT DPY19L1 DPY19L2 DPY19L3 DPYSL4 DR1 DRC2 DRC8 DRICH1 DSCC1 DSTYK DTNBP1 DTWD1 DTWD2 DTYMK DUOX1 DUOX2 DUOXA1 DUOXA2 DUSP14 DUSP18 DUSP26 DYNC2H1 DYNC2I1 DYNC2LI1 DYNLT5 ECHDC3 EDEM3 EEF1AKMT2 EEF1AKMT3 EEF1E1 EEF1G EEF2 EFCAB13 EFCAB5 EFCAB7 EFHB EFNB3 EIF1AD EIF2AK4 EIF2B2 EIF3C EIF3CL EIF3F EIF4EBP1 EIF5A ELAC2 ELF5 ELP5 EMC1 EMC2 EMC9 EME2 EML3 ENDOG ENOSF1 ENPP5 ENTPD1 ENTPD5 EPB41L5 EPDR1 EPHB3 EPHX2 ERAP1 ERAP2 ERCC6L2 ERCC8 ERP27 ESPNL ESR2 ETAA1 ETFA ETFBKMT ETFRF1 ETV7 EVI2A EVI5 EXO5 EXOC4 EXOG EXOSC9 EXT1 F11 F2RL3 F5 FADS2 FAHD1 FAHD2B FAIM2 FAM153A FAM161B FAM162A FAM162B FAM171B FAM174C FAM216A FAM221B FAM228A FAM229B FAM234B FAM3B FAM43B FAM47E FAM53A FAM81A FANCA FANCM FASTKD4 FBLL1 FBLN2 FBLN7 FBN2 FBXO2 FBXO39 FBXW8 FCER1G FCGR2B FCN1 FCRL2 FCRL3 FCRLA FCRLB FDX1 FDXACB1 FDXR FES FEZ1 FGFBP2 FHAD1 FHIP2B FHL3 FHL5 FIBP FIGNL1 FIS1 FJX1 FKBP7 FKRP FLACC1 FLCN FLII FMO2 FN3K FN3KRP FNTB FOLR3 FOXRED1 FPR1 FPR3 FRZB FTSJ3 FUCA2 FUT2 FUT7 FYCO1 G3BP2 GAA GABBR2 GABRR1 GABRR2 GAD1 GAL3ST3 GALC GALK2 GALNT12 GALNT15 GALNT17 GALNT7 GALNT8 GALNTL6 GALT GAR1 GAREM1 GARIN1A GARNL3 GASK1B GATC GATM GBA1 GBP3 GBP7 GDF6 GDPGP1 GEMIN7 GEN1 GET1 GFM1 GGA2 GGH GIMAP2 GIMAP6 GINS2 GIPC3 GJB4 GJB7 GLIPR1L2 GLT8D2 GLYATL2 GMPPB GNB1L GNG10 GNGT2 GNL2 GNLY GNMT GNPTAB GOLGA6L9 GOLPH3L GOT2 GP1BA GPA33 GPAA1 GPAM GPATCH1 GPBAR1 GPHN GPIHBP1 GPLD1 GPN3 GPNMB GPR17 GPR180 GPR63 GPRC5D GPRIN1 GPX4 GPX7 GRAMD1A GRAMD4 GRHPR GRID1 GRIN3B GRIP2 GRK4 GRK7 GRPEL1 GRTP1 GSDMA GSDMB GSDMC GSDMD GSTM1 GSTM3 GSTM5 GSTT1 GSTT2 GSTZ1 GTF2A1L GTF2H1 GUCA1B GUF1 GXYLT1 GXYLT2 GYPE H1-7 H6PD HAAO HACD4 HAGHL HAPLN1 HAUS5 HAUS8 HAX1 HDHD2 HEATR6 HEMK2 HERPUD2 HEXD HHEX HIBCH HIP1 HKDC1 HLCS HM13 HMBS HMGCL HMGCS2 HMGN1 HMGN3 HOMER2 HOPX HORMAD1 HOXA3 HOXB2 HP HPCAL4 HPS3 HPS4 HRCT1 HRG HRH4 HRNR HS2ST1 HSBP1L1 HSCB HSD17B11 HSD17B12 HSDL2 HTATIP2 HTR1F HTR2B HYAL3 IBSP ICOSLG ID1 IDH2 IDI2 IDUA IFI27L1 IFI27L2 IFIT5 IFITM3 IFT172 IFT46 IFT52 IFT74 IFT88 IGFLR1 IGFN1 IGHMBP2 IGSF9 IHH IHO1 IKBIP IKZF1 IL12A IL12B IL12RB1 IL17RA IL18 IL32 IL7R IMMT IMPA1 IMPACT INCA1 INPPL1 INTS1 INTS14 INTS4 INVS IPO11 IPO8 IQCB1 IQCH IQCK IQCN IQGAP1 IRF5 IRF7 IRX6 ISCU ITGAD ITGB2 ITGB3BP ITIH4 ITPA ITPKC IZUMO1 JAGN1 JAML JSRP1 KANK1 KASH5 KAT8 KBTBD11 KBTBD2 KCNE4 KCNIP4 KCNJ10 KCNK13 KCNK17 KCNS3 KCTD7 KDM8 KERA KHDRBS2 KHK KIAA0232 KIAA0825 KIAA1586 KIF24 KIF2A KIF6 KLHDC4 KLHL30 KLHL36 KLHL5 KLHL7 KLK4 KLKB1 KLRC1 KLRC2 KLRC4 KNOP1 KNSTRN KRT1 KRT24 KRT3 KRT34 KRT38 KRT74 KRT79 KRT83 KRTAP5-2 KRTAP5-8 KRTAP5-9 KY KYAT3 L1TD1 L2HGDH LACC1 LAMC3 LAP3 LARS1 LARS2 LCA5L LCE1C LCLAT1 LCMT2 LCNL1 LDAF1 LDAH LDHC LDLRAD2 LDLRAP1 LEKR1 LEPR LEPROTL1 LETMD1 LGALS2 LGALS7 LGALS7B LGSN LHFPL2 LHPP LIG3 LILRA1 LILRA2 LILRA3 LILRA6 LILRB1 LILRB3 LIN52 LIN7C LINS1 LIPA LIPC LIPT1 LIPT2 LLGL1 LLPH LNP1 LNPK LOC728392 LONP1 LOXHD1 LOXL4 LPXN LRIT3 LRP6 LRPAP1 LRPPRC LRRC15 LRRC19 LRRC20 LRRC25 LRRC31 LRRC37A LRRC37A2 LRRC40 LRRC46 LRRC52 LRRC58 LRRC61 LRRC8E LRRIQ3 LRWD1 LSG1 LSMEM1 LSP1 LTF LY6D LY6K LY75 LY86 LYG1 LYNX1 LYRM4 LYRM9 LYZ MAB21L4 MACO1 MAD2L1 MADD MAG MAL2 MAN2B2 MANBA MAP4K5 MAPDA MAPK13 MAPK3 MAPKAPK5 MAPRE1 MAPT MARCO MASTL MATCAP2 MAVS MBOAT1 MBOAT4 MBTPS1 MCCC1 MCM3AP MCM8 MCM9 MCOLN2 MCOLN3 MDGA1 MEAF6 MEAK7 MECR MED17 MED19 MED21 MED28 MED8 MEDAG MEGF6 MEPE METAP1D METTL15 METTL17 METTL18 METTL27 METTL2B METTL4 METTL6 MFAP2 MFF MFGE8 MFSD6 MGAT4C MGMT MGST3 MILR1 MINDY4 MIS18BP1 MISO1 MITD1 MKNK1 MLC1 MLH3 MLKL MLST8 MMAA MMAB MMACHC MMD MMEL1 MMP1 MMP12 MMP17 MMP24 MMP7 MMRN1 MMUT MNDA MOB4 MOCOS MON1B MORN4 MPI MPND MR1 MRE11 MREG MRGPRX3 MRI1 MRM2 MRM3 MRO MRPL14 MRPL18 MRPL21 MRPL32 MRPL34 MRPL39 MRPL42 MRPL48 MRPL50 MRPL54 MRPS10 MRPS14 MRPS18C MRPS21 MRPS33 MRPS7 MRPS9 MRS2 MRTO4 MS4A14 MS4A4A MS4A7 MSANTD1 MSH3 MSL2 MT1E MTCL3 MTERF3 MTG1 MTG2 MTHFS MTHFSD MTNAP1 MTRF1L MTRR MTUS2 MUCL1 MUL1 MUTYH MVB12A MVB12B MVD MX1 MXI1 MXRA7 MYBPC2 MYCBPAP MYH15 MYLK2 MYO15A MYO15B MYO1F MYO1H MYO5B MYO5C MYO7B MYOM1 MYOM2 MYORG MZT2A N4BP2L2 NBPF3 NCAPG NCAPH2 NCCRP1 NCEH1 NDE1 NDN NDUFA10 NDUFAF8 NDUFC1 NDUFC2 NDUFS5 NDUFV3 NEDD4 NEIL3 NEK11 NEK3 NELFCD NFRKB NHEJ1 NIF3L1 NINJ1 NIPAL1 NIPAL4 NIPSNAP2 NKAIN2 NKX2-8 NLGN1 NLRC3 NLRP2 NLRP6 NMB NME1-NME2 NME2 NME6 NME7 NMRAL1 NMRK1 NMT2 NMUR1 NNT NOD1 NOM1 NOMO3 NOP10 NOP16 NOP56 NOS1 NOSTRIN NOXA1 NOXRED1 NPFFR2 NPHP3 NPHP4 NPTX1 NPTX2 NQO2 NR1D2 NR2E3 NRBF2 NSA2 NSFL1C NSUN4 NSUN6 NT5C3A NT5C3B NT5DC2 NTAQ1 NTMT2 NTN4 NTNG1 NTPCR NTSR1 NUDT12 NUDT13 NUDT15 NUDT18 NUDT2 NUDT21 NUF2 NUP133 NUP210L NUP88 NUTM2G NXPE4 NYNRIN OAS3 OBP2A OBSCN ODAD1 OGFOD2 OGN OPA3 OPN1SW OR1J1 OR1J2 OR2A1 OR2A7 OR51E1 OR51E2 OR52N4 OR7D2 ORM1 ORMDL1 ORMDL3 OSCAR OSGEP OXA1L OXER1 OXGR1 P2RX1 P2RX4 P2RX6 P2RY11 P2RY12 P2RY2 P2RY6 PAAF1 PACC1 PACRGL PADI2 PAG1 PAK2 PAK4 PAMR1 PANK2 PANX1 PAQR6 PARK7 PARP4 PARPBP PAX8 PBLD PBX3 PCBP3 PCCB PCDHA10 PCDHA13 PCDHGA8 PCGF2 PCMTD2 PCNX1 PCP2 PCYOX1L PDCD11 PDE1A PDE7B PDF PDHB PDHX PDIK1L PDK2 PDLIM3 PDXK PEBP4 PEX11G PEX6 PEX7 PFAS PFDN1 PFN4 PGA3 PGAM2 PGAM5 PGAP3 PGAP6 PGD PGGHG PGLS PGLYRP4 PHF5A PHOSPHO2 PHPT1 PIBF1 PIDD1 PIGF PIGN PIGP PIGQ PIGX PIGZ PIK3R6 PILRB PISD PITPNC1 PITRM1 PKD2L1 PKDREJ PKHD1 PKP4 PLA2G4C PLA2G5 PLA2R1 PLAAT3 PLAC9 PLCG2 PLD4 PLEKHA8 PLEKHB1 PLEKHH2 PLGRKT PLIN1 PLPP7 PLPPR1 PM20D1 PMEL PMF1 PMM1 PMM2 PMS1 PMS2 PNLDC1 PNMA8A PNP PNPLA7 PNPO POFUT2 POFUT3 POGK POGLUT1 POGLUT3 POLA2 POLE3 POLI POLL POLN POLR1A POLR1B POLR1E POLR2J POLR2J2 POLR3D POLRMT POMT1 POMZP3 POP5 POSTN POTEF PPCDC PPFIA2 PPIB PPID PPIL1 PPIL2 PPIL3 PPM1G PPP1R14A PPP1R27 PPP1R3C PPP2R3C PRAG1 PRAM1 PRDX3 PRELID2 PRH1 PRICKLE4 PRIMPOL PRMT6 PRMT7 PROC PROCA1 PROCR PRORP PROZ PRPF6 PRPH2 PRR12 PRR15L PRR4 PRRG4 PRSS35 PRUNE2 PSD4 PSG4 PSMA2 PSMA4 PSMC3IP PSMD2 PSMG1 PTAFR PTBP3 PTDSS2 PTER PTGER1 PTGR2 PTGR3 PTPN5 PTPRN PTTG1IP PUS10 PUS3 PWP2 PXDNL PXN PYGL PYROXD1 PYROXD2 QDPR QRSL1 RAB17 RAB29 RAB2A RAB33B RAB38 RAB3A RAB3GAP2 RAB40B RABGAP1 RABGAP1L RABGGTA RABL3 RAD51C RAD52 RALB RANGRF RARS2 RASIP1 RBBP9 RBIS RBM33 RBM44 RBM45 RBM6 RCN2 RCVRN RDM1 RDX REEP1 REP15 RERE RETSAT REV1 REXO4 RFC5 RFT1 RFWD3 RFX8 RGS11 RGS14 RGS18 RGS19 RHBDD3 RHCE RHD RHPN2 RIDA RIN3 RIOK2 RIPOR2 RITA1 RMDN2 RMI2 RMND1 RND2 RNF157 RNF166 RNF180 RNF24 RNF4 RNF40 RNFT1 RNGTT RNH1 RNPEP RPAP1 RPL12 RPL36 RPL36AL RPL7L1 RPL8 RPL9 RPLP2 RPS23 RPS26 RPS28 RPS5 RPS6KB2 RPS6KL1 RPS9 RPSA RPUSD3 RRAS2 RRH RRN3 RRP12 RRP15 RRP7A RSPH14 RSPH3 RSPO1 RSPO3 RTL10 RTN4 RUFY4 RUNDC1 RWDD2B RWDD3 S100A1 S100A14 S100A8 SAAL1 SAFB SALL4 SAMD9L SAMTOR SANBR SAP30L SARDH SAXO2 SCAMP5 SCAPER SCARA5 SCO2 SCPEP1 SCRN2 SDC3 SDHC SDR39U1 SDSL SEC14L4 SEC22A SEC24D SEC31B SELENOO SELENOP SEMA3E SEMA4B SENP1 SENP7 SERAC1 SERF1A SERGEF SERHL2 SERPINB10 SERPINB11 SERPINC1 SERPIND1 SERPINF2 SERPINI2 SESTD1 SETD4 SETD6 SETD9 SETMAR SFRP2 SFRP5 SFXN2 SFXN3 SGCA SGO1 SGSM3 SH2D4B SH3BGR SH3GLB2 SH3RF1 SH3YL1 SHC2 SHF SHLD2 SHMT1 SHPK SHTN1 SIAE SIGLEC10 SIGLEC11 SIGLEC12 SIGLEC14 SIGLEC16 SIGLEC5 SIK3 SIPA1 SIRAL2 SIRPB2 SKA2 SKIC3 SLAMF9 SLC11A1 SLC11A2 SLC13A4 SLC14A1 SLC18A1 SLC19A2 SLC1A1 SLC22A16 SLC22A4 SLC22A5 SLC25A10 SLC25A16 SLC25A19 SLC25A24 SLC25A26 SLC25A27 SLC25A34 SLC25A41 SLC25A51 SLC26A7 SLC26A8 SLC27A4 SLC27A5 SLC2A10 SLC2A11 SLC2A4 SLC2A5 SLC2A8 SLC35A1 SLC35B4 SLC35F5 SLC35G5 SLC36A1 SLC38A11 SLC41A3 SLC44A3 SLC49A3 SLC5A11 SLC5A4 SLC5A6 SLC5A9 SLC60A2 SLC67A1 SLC68A1 SLC6A1 SLC6A3 SLC6A7 SLC71A2 SLC7A9 SLC9A3 SLCO1B1 SLFN5 SLU7 SMARCE1 SMC2 SMC4 SMCR8 SMDT1 SMG9 SMIM19 SMIM8 SMPD2 SMPDL3B SMTNL1 SMUG1 SNCG SNED1 SNRNP25 SNRNP27 SNRPD1 SNX11 SNX16 SNX18 SNX19 SNX22 SNX31 SNX32 SOHLH2 SOS1 SPA17 SPAG7 SPAG9 SPATA1 SPATA20 SPATA24 SPATA2L SPATA32 SPATA45 SPATA9 SPATC1L SPCS1 SPDYE2 SPG21 SPINK1 SPINK6 SPIRE1 SPMIP6 SPMIP8 SPPL2A SPRYD4 SPTBN5 SPTY2D1 SRBD1 SRD5A3 SRPRB SRR SRSF12 SSBP4 SSC5D SSTR3 ST7L ST8SIA4 STAB2 STAG1 STAG3 STAP1 STARD3 STEAP1 STIMATE STING1 STK4 STMP1 STN1 STOML3 STON1-GTF2A1L STOX1 STRC STX17 STX18 STX8 SUCLA2 SULT1A1 SUMF1 SUMF2 SUPT3H SURF1 SUSD1 SUSD2 SVBP SVOP SYCE1L SYCE3 SYF2 SYNGR3 SYNM SYNPO2L SYNRG SYPL2 SYS1 SYT17 SYT2 SYT3 TADA2A TAF1B TAF5L TAMM41 TANGO2 TAPBPL TAS2R14 TAS2R20 TAS2R31 TAS2R4 TAS2R43 TAS2R5 TBC1D7 TBCD TBCK TBKBP1 TCEA3 TCEANC2 TCERG1 TCHP TCP10L TCP11 TCP11L2 TCTN2 TDRD3 TDRD5 TDRD6 TDRD9 TDRKH TERF1 TES TEX101 TEX2 TEX26 TF TFB1M TGDS TGOLN2 THAP3 THAP5 THNSL2 THY1 TIFAB TIGAR TIGD1 TIGD5 TIMCC TIMELESS TIMM10 TIMM13 TLCD3A TLL2 TLR1 TLR2 TM4SF19 TM7SF2 TM9SF4 TMBIM4 TMCC2 TMED6 TMEM114 TMEM121B TMEM128 TMEM129 TMEM156 TMEM158 TMEM163 TMEM17 TMEM176A TMEM176B TMEM177 TMEM18 TMEM183A TMEM204 TMEM209 TMEM216 TMEM217 TMEM220 TMEM230 TMEM232 TMEM236 TMEM245 TMEM254 TMEM255B TMEM263 TMEM268 TMEM273 TMEM37 TMEM38B TMEM50A TMEM60 TMEM63A TMEM68 TMEM70 TMEM80 TMEM86B TMEM9 TMEM9B TMF1 TMPRSS13 TNFSF12-TNFSF13 TNN TNNI1 TNNI3K TNS2 TOB2 TOGARAM2 TOMM70 TOP3A TOP6BL TOR1B TOR3A TP53I3 TP53INP2 TPGS2 TPSB2 TPSD1 TRAPPC12 TRAPPC2L TRAPPC4 TRDN TREML4 TREX1 TRIM23 TRIM28 TRIM4 TRIM45 TRIM63 TRIM66 TRIM69 TRIP4 TRIT1 TRMO TRMT44 TRMT61A TRMT61B TRPM6 TRPV3 TSEN15 TSEN2 TSFM TSG101 TSGA10 TSKS TSLP TSPAN10 TSPAN15 TSPAN32 TSPAN9 TSSK1B TSSK3 TSTD1 TTBK1 TTC12 TTC19 TTC21A TTC23 TTC27 TTC3 TTC32 TTC38 TTC4 TTC9C TTLL13 TTLL4 TTLL5 TTLL9 TUBA8 TUBB1 TUBE1 TUBG2 TVP23B TWF2 TXLNB TXNDC15 TXNL4A TXNRD2 TYRP1 TYW1 TYW1B TYW3 U2AF1L4 UACA UBA7 UBE2M UBXN2A UBXN2B UBXN6 UCK1 UCP2 UFSP1 UGGT2 UGT1A8 UGT2B4 UGT2B7 UGT3A2 ULK3 ULK4 UNC13A UNC45B UPF3A UPK3B UQCC1 UQCC3 URB1 URM1 UROC1 UROS USH1C UTP20 UTS2 UTS2B UVSSA VAMP1 VAMP3 VAMP5 VAMP8 VASH1 VAT1L VCAM1 VDAC2 VEGFB VENTX VHL VIRMA VMO1 VN1R1 VNN1 VNN2 VPREB3 VPS16 VPS35L VPS36 VPS9D1 VSNL1 VSTM1 VWA8 VWDE VXN WARS2 WASHC3 WDR12 WDR18 WDR25 WDR31 WDR4 WDR41 WDR55 WDR6 WDR83OS WDR86 WDR93 WDR97 WDSUB1 WFDC3 WFIKKN1 WHAMM WNK1 WNT10B WRAP73 WRNIP1 WSB2 WWC2 XIRP2 XKR9 XPC XPNPEP3 XRCC2 XRCC5 XRRA1 XXYLT1 XYLB XYLT1 YBEY YES1 YPEL1 YWHAB ZBTB25 ZBTB32 ZBTB37 ZBTB45 ZBTB7B ZC3H3 ZC3HAV1 ZC3HAV1L ZDHHC8 ZFAND2A ZFP1 ZFP14 ZFTA ZFYVE1 ZG16B ZMYND12 ZNF100 ZNF107 ZNF117 ZNF138 ZNF155 ZNF16 ZNF174 ZNF175 ZNF18 ZNF181 ZNF195 ZNF197 ZNF211 ZNF212 ZNF213 ZNF215 ZNF232 ZNF239 ZNF248 ZNF257 ZNF266 ZNF273 ZNF284 ZNF285 ZNF30 ZNF302 ZNF324 ZNF324B ZNF333 ZNF334 ZNF33B ZNF34 ZNF347 ZNF354A ZNF404 ZNF419 ZNF425 ZNF429 ZNF439 ZNF467 ZNF486 ZNF492 ZNF493 ZNF497 ZNF502 ZNF514 ZNF540 ZNF543 ZNF550 ZNF554 ZNF559 ZNF562 ZNF565 ZNF575 ZNF580 ZNF585B ZNF586 ZNF593 ZNF600 ZNF623 ZNF624 ZNF641 ZNF669 ZNF670 ZNF682 ZNF683 ZNF695 ZNF697 ZNF708 ZNF717 ZNF75A ZNF763 ZNF765 ZNF770 ZNF773 ZNF774 ZNF786 ZNF79 ZNF793 ZNF80 ZNF83 ZNF830 ZNF837 ZNF839 ZNF84 ZNF846 ZNF880 ZNF92 ZNG1A ZNHIT3 ZNHIT6 ZP3 ZPR1 ZRANB3 ZSCAN21 ZSWIM7 ZYG11B

Column: jamapsychiatry-e241429-s002.xlsx-eT31_TWAS_top_genes-Unnamed_1
Genes (201): AARS1 ACO2 ACSBG1 ACTR1A ADAMTS7 ADARB1 ADD1 ALKAL2 AMBRA1 AMT ARFRP1 ARID5B ARIH2 ARL17B ARL3 ARPC1B ARPC5L AS3MT ATG13 ATP5MC1 ATP5MF ATP5MK BAG5 BCKDK BORCS7 BTRC C3orf62 C8orf88 CADM2 CCDC134 CCDC167 CCDC71 CD47 CELSR3 CEMIP CHCHD5 CHRNA2 CHRNA5 CHRNB2 CILK1 CKAP5 CKB CLEC18A CNNM2 COA8 COG8 COL16A1 COQ5 CUEDC2 CYP17A1 DAG1 DALRD3 DESI1 DGKZ DPH2 ERCC8 EXD2 FAM151B FBXL16 FBXO31 FBXO9 FLOT1 FZD7 GAPVD1 GFRA3 GMPPB GPX1 GRK4 GSTO2 H2BC11 H2BC5 HHLA2 HSPA5 HYKK IFT57 IHO1 IMMP2L IMPDH2 IP6K1 IREB2 KDM4A KIF26A KLC1 KLHDC8B LAMB2 LIME1 LRRC37A2 LRRN3 MAP1LC3B MAP3K20 MAPKAP1 MARK3 MCTS2 MDK MEI1 MON1A MORF4L1 MRPL43 NBEAL1 NCKIPSD NDUFAF3 NFAT5 NICN1 NIP7 NOB1 NOL4L NPM1 NPM2 NQO1 NSUN3 NT5C2 OTUD6B P4HTM PBX3 PCGF6 PDCD11 PDE4B PEX16 PGAP3 PHF21A PHF5A PIK3C2A PIP4P2 PMM1 POFUT2 POLR3H PPP1R13B PPP6C PRKAR2A PRMT6 PRPF40B PRSS53 PSD PSMA4 PTK6 QARS1 QRICH1 RABEPK RANBP17 RANGRF RBM33 RERE RGL2 RNF123 RPS26 RPS6KC1 RTEL1 SEMA3F SEPTIN3 SETD1A SFR1 SFXN2 SH3BGR SHC1 SKIC8 SLC5A11 SLC68A1 SMARCD1 SMIM15 SNF8 ST3GAL3 STMN3 SUFU TCF20 TCTA TEF TENM2 TLR2 TLR4 TM9SF4 TMEM131L TMEM267 TNFRSF6B TOB2 TOP2B TRAIP TRIM8 TRMT61A UBE2E3 UQCRC1 USP34 USP4 VIRMA WBP1L WDR12 WDR24 WDR6 WDR90 XRCC3 XRCC6 YIPF4 YTHDF1 ZBED8L ZBTB46 ZEB2 ZFYVE21 ZGPAT ZNF652 ZNF655 ZNF668 ZSCAN9
